Paper: PMC13646892 (part 1 of 2)
Source: Rummagene, which extracts columns of genes from supplementary tables. Genes are given as human symbols even where the study used another organism, and not in the table's order.

Column: ALL-81-3554-s002.pdf-0-OCLN; ALL-81-3554-s002.pdf-0-OCLN_1
Genes (8): CDH1, CLDN1, CLDN3, CLDN4, CLDN7, DSG2, DSG3, F11R

Column: ALL-81-3554-s001.xlsx-Excel_Table_S2-Unnamed_6
Genes (1256): ABCB5, ABCC2, ABCC4, ABCD2, ABO, ACADVL, ACOX2, ACP3, ACSM3, ACTB, ACTG1, ACTRT3, ADAT2, ADGRL3, ADGRV1, ADH1C, ADH6, ADI1, ADM, ADM2, ADSS1, ADTRP, AFG2A, AGA, AGBL4, AGPS, AGT, AKAP12, AKAP17A, ALDH6A1, ALDOA, ALDOC, ALG1, ALG8, ALKBH8, ALOX12, ALOX15B, ALX1, AMIGO1, AMTN, ANGPT1, ANGPTL4, ANKH, ANKK1, ANKRD1, ANKRD22, ANKRD28, ANKRD37, AOX1, AP5M1, APBA1, APELA, APOBEC4, APOL2, AQP3, AQP4, AQP5, AREG, ARG2, ARHGAP28, ARHGAP30, ARID3A, ARID3B, ARL5B, ARL6, ARRDC2, ARTN, ASAH2B, ASCL2, ASCL3, ASS1, ASTE1, ATF3, ATF5, ATG4C, ATP10B, ATP13A5, ATP6V1B1, ATP8A1, ATP8B4, ATPSCKMT, AURKC, AVIL, AVPI1, AXIN2, B3GALT9, B4GALNT2, BAALC, BBOF1, BBOX1, BBS12, BCAT1, BCDIN3D, BCL11A, BCL11B, BCLAF1, BEND6, BHLHA15, BHLHE40, BLM, BMP2, BMP3, BMP6, BNIP5, BOLA3, BOP1, BPIFA2, BRCC3, BRMS1L, BRWD3, BST1, C16orf54, C17orf107, C1QTNF3, C1orf53, C2CD4A, C3orf62, C4orf54, C5AR2, C5orf63, C8orf48, CA12, CA8, CA9, CAB39L, CABLES1, CACNA2D1, CALD1, CALML3, CAPN13, CATSPERT, CAVIN3, CBARP, CBLC, CBR3, CBX4, CCDC112, CCDC121, CCDC152, CCDC169, CCDC18, CCDC200, CCDC3, CCDC89, CCDC9, CCL17, CCL2, CCL5, CCN1, CCNE2, CCNG2, CCNY, CD177, CD300A, CD36, CD55, CD68, CDC45, CDC5L, CDC7, CDCA7, CDH6, CDK18, CDKN1B, CDKN1C, CDKN2D, CDYL2, CEACAM5, CELF2, CENPF, CENPI, CENPO, CEP15, CFAP126, CFAP206, CFAP97D2, CFTR, CGB7, CHAC2, CHADL, CHD2, CHEK1, CHI3L2, CHORDC1, CHP2, CHST1, CHST10, CHST2, CHST4, CHUK, CIITA, CIST1, CLCA2, CLCNKB, CLDN22, CLDN3, CLDN4, CLIP2, CLK3, CLMB, CLNK, CMSS1, CNN3, CNTF, CNTN1, CNTN5, CNTNAP2, CNTNAP3, COA7, COL24A1, COL6A3, COL8A1, COLQ, COMMD9, COQ2, COQ3, COQ8A, CORO2B, CPA4, CPNE1, CPT1C, CREG2, CRISPLD1, CRKL, CROT, CRPPA, CRYBG2, CRYM, CSF1, CSF2, CSNK1E, CSNK2A3, CSRNP1, CTPS1, CTSC, CXCL11, CXCL14, CXCL8, CYCS, CYP1A1, CYP1B1, CYP26A1, CYP26B1, CYP2A13, CYP2B6, CYP2F1, CYP4X1, CYP7B1, CYSLTR1, CYYR1, DACH1, DACT2, DAPK3, DAPL1, DBP, DCAF4, DCAKD, DCBLD2, DCN, DCUN1D3, DDIT3, DDIT4, DDIT4L, DDX1, DDX10, DENND3, DEPDC7, DEPTOR, DGKB, DHDH, DHFR, DHODH, DHRS3, DHX29, DHX37, DIAPH3, DIS3L, DKK4, DLG4, DLGAP5, DLK2, DNAAF10, DNAI3, DNAJA1, DNAJB9, DOCK3, DSCC1, DSEL, DTD2, DTL, DUS4L-BCAP29, DUSP1, DUSP5, DUSP8, DYNLT4, E2F7, ECHDC1, ECM1, EDN1, EDN2, EEF1A2, EEF2KMT, EFNA1, EFNA3, EGFL6, EGLN3, EHD2, EIF2B3, EIF4EBP1, ELP6, EMILIN1, EML5, ENC1, ENO2, ENOX1, ENTPD3, ENTPD8, EPPIN, EPPIN-WFDC6, ERCC6L, ERCC8, ERMN, ERN1, ERO1A, ERP27, ERRFI1, ESCO2, ESD, ESPL1, ETFRF1, ETNK2, ETS2, EVA1A, EXO5, EXOG, EXOSC5, EXOSC9, EXTL2, EYS, F5, FA2H, FAIM, FAIM2, FAM107A, FAM111B, FAM114A1, FAM131C, FAM13C, FAM153A, FAM177B, FAM185A, FAM193B, FAM209B, FAM20A, FAM219A, FAM221B, FAM229A, FAM53A, FANCB, FANCM, FAP, FASTKD1, FAT4, FBN1, FBN2, FBXL16, FBXO5, FBXO9, FEM1C, FGF1, FGF17, FGFR1, FGR, FHOD3, FIBIN, FIGNL1, FIRRM, FJX1, FLNB, FLRT2, FLRT3, FLT1, FMO1, FMO3, FMO4, FNDC4, FOS, FOSB, FOSL1, FOXA3, FOXI1, FOXJ3, FRZB, FSCN1, FSD1L, FSIP1, FSIP2, FSTL3, FTL, FXN, FXYD6, FZD2, G0S2, GAB2, GABBR1, GAD1, GADD45A, GADD45B, GALNT3, GAS1, GAS7, GASK1B, GATA3, GCOM1, GDAP1, GDF15, GEMIN5, GEN1, GET1-SH3BGR, GFPT1, GHR, GINS1, GJB1, GJB3, GJB7, GJC2, GLIS2, GLMN, GLT8D2, GLYATL2, GMNC, GMNN, GOLGA2, GPAM, GPR135, GPR143, GPR173, GPR39, GPR85, GPSM1, GPT, GRAMD1A, GRAMD1B, GRB10, GRB7, GRHL3, GSTA4, GTF2IRD1, GTF3C6, GTPBP2, GUCY1A1, H1-0, H2AC6, H2BC18, H2BC8, H3C6, H4C14, H4C15, HBEGF, HCAR3, HCFC1R1, HEATR3, HECA, HECW2, HELLS, HEMK2, HENMT1, HEPHL1, HERC3, HERC6, HERPUD1, HEYL, HGH1, HIBCH, HIF3A, HILPDA, HK2, HKDC1, HLA-G, HLF, HMBOX1, HMGB2, HMOX1, HPF1, HPGD, HSD11B1, HSD17B10, HSPA1A, HSPA1B, HSPA5, HSPA8, HUNK, HYCC1, HYLS1, ICAM4, ICAM5, ID3, ID4, IER3, IFFO1, IFRD1, IFT70A, IFT70B, IFT88, IGFBP3, IKBKE, IL12A, IL19, IL1A, IL1B, IL1R2, IL1RN, IL24, IL33, IL33R, IL36G, ING3, INKA1, INSIG1, INTS12, IRAG2, IRS2, ISG20, ITGA4, ITGAL, ITGB3, ITPR3, ITPRIP, ITPRIPL1, JAM3, JMJD6, JPH2, JPH3, JUN, JUND, KBTBD8, KCMF1, KCNAB2, KCNB1, KCND1, KCNJ15, KCNJ16, KCNJ2, KCNJ5, KCNK15, KCNMA1, KCNMB3, KCNRG, KCTD11, KDELR3, KDM3A, KDM8, KIAA0513, KIF20A, KIF20B, KIF21B, KIFC3, KIN, KISS1, KITLG, KLB, KLF15, KLF6, KLF7, KLHDC7A, KLHL13, KLK10, KLLN, KLRF1, KMO, KNSTRN, KRABD1, KRT16, KRT17, KRT86, KYAT1, LAMB3, LANCL2, LATS2, LDHA, LDHC, LEF1, LEPR, LFNG, LGI1, LGR5, LHFPL1, LIMD2, LINGO2, LMAN1, LMNB1, LOC128031837, LPCAT1, LRIG3, LRP12, LRRC17, LRRC8A, LRRN1, LRRN3, LTV1, LY6G5C, LYLDT1, MAFB, MAFF, MAFG, MAK16, MANSC1, MAP1A, MAP2K6, MAP3K9, MAPK8IP3, MARCHF4, MARS2, MCIDAS, MCM3, MEP1A, METAP1D, MFAP3L, MFAP4, MGAM, MICA, MICU2, MINDY2, MISO1, MITF, MKKS, MKNK2, MMACHC, MMP12, MMP13, MMP24, MMP3, MMP7, MNT, MPPED2, MRAP2, MRAS, MREG, MRM1, MROH9, MRPL15, MRPL20, MRPL48, MRPS11, MRTFB, MRTO4, MSANTD4, MT1E, MT1F, MT1G, MT1H, MT1M, MT2A, MTARC1, MTMR11, MTMR7, MTNAP1, MTNR1A, MUC12, MUC13, MXD1, MXI1, MXRA5, MYADM, MYBL2, MYCT1, MYEOV, MYLK3, N4BP3, NAA80, NAALADL2, NAB2, NACAD, NAGPA, NAPEPLD, NCAM2, NCAPG, NCAPH, NCBP2L, NCKAP5, NCOA5, NDC1, NDEL1, NDP, NDRG1, NDRG4, NDUFAF4, NDUFAF8, NECAB1, NECTIN4, NETO2, NEURL1B, NFE2, NFIL3, NIP7, NIPAL4, NKAIN1, NKAPL, NKX1-2, NLGN4Y, NME1, NOD2, NOL11, NOL12, NOP16, NOP2, NOS2, NOTUM, NOX1, NOX4, NOXRED1, NPC1, NPIPB8, NPR3, NR1D1, NR4A1, NREP, NRP1, NRTN, NRXN1, NSL1, NUDT7, NUFIP1, NUP107, NUP35, NUP42, NUPR1, NXPH4, NYAP1, ODAM, OLFML3, OMD, OMG, ORC5, OSER1, OSR1, OVOL1, OXSR1, P3H2, P4HA1, PADI1, PAG1, PAK1IP1, PANX2, PAPPA, PAQR6, PARP9, PARPBP, PAX7, PC, PCBP3, PCDH19, PCDH9, PCDHB16, PCNA, PDE11A, PDE1A, PDE4C, PDGFB, PDGFD, PDGFRA, PDHB, PDK1, PDSS1, PER1, PER3, PFAS, PFKFB4, PGBD2, PGF, PHACTR3, PHF1, PHF14, PHLDB2, PHYHIP, PIGW, PIK3C3, PIK3R1, PIM1, PIM3, PINX1, PIP, PIP5K1A, PKD2, PKMYT1, PLA2G10, PLA2G4B, PLAT, PLAU, PLAUR, PLCL2, PLEKHG6, PLEKHM1, PLEKHO1, PLEKHS1, PLRG1, PLXDC2, PMS1, POC1B-GALNT4, PODNL1, POFUT4, POGLUT1, POLQ, POLR1A, POLR1F, POLR3B, POLR3D, PON2, POP4, POP5, PORCN, POU2F3, PPARGC1B, PPFIA4, PPIL1, PPM1J, PPP1R10, PPP1R15A, PPP1R15B, PPP1R18, PPP1R2B, PRDM1, PRKACB, PRKAR1B, PRKAR2B, PRKCA, PRKD1, PRKG2, PRMT6, PROSER2, PRR36, PRRT2, PRSS22, PRSS3, PRSS53, PRSS8, PSAT1, PSD2, PSMG1, PSTK, PTAFR, PTGFR, PTGS2, PTPRQ, PTPRR, PTPRZ1, PUS7, PVR, PWP1, QDPR, QPCTL, RAB11FIP5, RAB33B, RAB38, RAB3A, RAB7B, RAB8B, RAET1G, RANBP17, RAP1GAP, RAPSN, RASA4B, RASD2, RASSF1, RASSF10, RASSF7, RBM15, RBM44, RBM45, RCBTB2, RELT, RERG, RFC3, RFLNA, RFX8, RGL3, RGS2, RGS4, RHBDF1, RHOF, RIBC2, RIMS1, RIOK3, RIOX1, RMDN2, RNASE4, RND1, RND3, RNF112, RNF125, RNF169, RNF17, RNF222, RNF24, RNF39, RNFT1, RNLS, RNMT, RORA, RPGR, RPP40, RRAS, RRP15, RRS1, RTN4R, RUMY4, RUNDC3A, RWDD2B, S100P, S1PR4, SAC3D1, SACS, SAMD15, SAMD4A, SAMD9L, SAPCD1, SATB2, SAXO2, SCARF2, SCFD2, SCML1, SCN2B, SCN9A, SCNN1G, SCO1, SCYL3, SDC3, SDR16C5, SDSL, SEC23A, SEC24A, SEC24D, SELENOP, SELL, SELP, SEMA3A, SEMA3B, SEMA3D, SEMA4B, SEMA4G, SEMA7A, SERTAD4, SESN2, SESN3, SETD5, SETMAR, SFPQ, SFTPD, SGK2, SH2B2, SH2D3A, SH3BP1, SH3BP2, SH3TC1, SHCBP1, SHISA9, SHLD1, SHOC1, SIAH2, SIAH3, SIK1, SIRAL1, SIRPB2, SKA3, SLAMF9, SLC15A2, SLC16A14, SLC16A3, SLC16A9, SLC17A9, SLC1A3, SLC25A12, SLC25A13, SLC25A25, SLC26A4, SLC26A6, SLC26A7, SLC27A2, SLC28A1, SLC2A1, SLC35B4, SLC38A4, SLC38A9, SLC43A2, SLC46A3, SLC6A15, SLC6A8, SLC7A5, SLC9A2, SLC9A4, SLCO2A1, SLCO4A1, SLCO4C1, SLFN11, SLFN12, SLFN12L, SLITRK6, SMCO2, SMIM10L1, SMIM38, SNAI2, SNCA, SNCAIP, SNTA1, SNX10, SNX33, SOBP, SORD, SOSTDC1, SOWAHA, SOX2, SOX21, SOX5, SPAG5, SPDEF, SPDL1, SPRED3, SPRR1A, SPRY3, SPTSSB, SRGN, SRM, SRRM1, SRSF1, SRSF12, SRSF4, ST3GAL4, ST8SIA1, STAMBPL1, STARD4, STATH, STBD1, STC2, STEAP3, STIMATE, STK31, STX1A, SUGCT, SULT1B1, SULT1E1, SYBU, SYNGR3, SYNPO2, SYT11, TACR1, TAF4B, TAF9B, TANC2, TANGO6, TAS2R14, TASOR, TBC1D31, TBC1D3B, TBC1D3L, TBCEL, TBX19, TBX6, TBXAS1, TCF4, TCN1, TEF, TENT5B, TESC, TESK2, TFCP2L1, TFF1, TFRC, TG, TGM1, TGM5, THEMIS2, THOC1, TICAM1, TIGAR, TIMM10, TIMP3, TINAGL1, TIPARP, TLCD5, TLL1, TLR4, TMC1, TMCO5A, TMEM140, TMEM14A, TMEM150C, TMEM178B, TMEM200C, TMEM201, TMEM212, TMEM225B, TMEM237, TMEM263, TMEM265, TMEM81, TMEM92, TMEM97, TMSB4Y, TNFRSF11B, TNFRSF12A, TNFSF10, TNFSF9, TNIP3, TNNI2, TNNT1, TNS1, TNS4, TOR3A, TP53I3, TPM1, TREM2, TRHDE, TRIB3, TRIM16, TRIM62, TRIP10, TRMT6, TRMT9B, TRPV3, TRPV4, TSC22D2, TSEN15, TSEN2, TSPAN12, TSPAN8, TTC27, TTPAL, TTYH2, TUBA1A, TUBB4B, TUFT1, TUSC1, TWNK, TYMS, TYW2, TYW3, UAP1L1, UBAP1, UBASH3B, UBC, UBD, UBLCP1, UBXN10, UEVLD, UFSP1, UGT2A2, UGT8, ULK1, UPP1, URB2, USP13, USP51, UTP14A, UTP20, VASN, VAT1, VAV3, VEGFA, VEPH1, VPS37D, VPS45, VPS50, VSIG10L2, VSNL1, VTCN1, WASF2, WASHC3, WASHC5, WDR12, WDR3, WDR35, WDR4, WDR45B, WDR86, WEE1, WFDC5, WNT5B, WRN, WSB1, XKRX, XRCC2, YAE1, YOD1, ZBED2, ZBED5, ZBED8, ZBTB43, ZBTB5, ZDHHC14, ZDHHC18, ZFP36, ZFP36L1, ZFP37, ZFP41, ZFY, ZKSCAN2, ZNF112, ZNF135, ZNF180, ZNF189, ZNF215, ZNF225, ZNF233, ZNF235, ZNF239, ZNF257, ZNF268, ZNF280B, ZNF283, ZNF30, ZNF300, ZNF302, ZNF33B, ZNF345, ZNF35, ZNF354C, ZNF367, ZNF37A, ZNF385A, ZNF395, ZNF416, ZNF460, ZNF480, ZNF483, ZNF485, ZNF491, ZNF496, ZNF502, ZNF546, ZNF559, ZNF581, ZNF582, ZNF594, ZNF605, ZNF618, ZNF638, ZNF66, ZNF709, ZNF75A, ZNF771, ZNF780A, ZNF780B, ZNF782, ZNF786, ZNF789, ZNF805, ZNF81, ZNF841, ZNF853, ZNF879, ZNRF3, ZRANB3, ZSCAN31, ZSCAN4, ZWILCH, ZWINT

Column: ALL-81-3554-s001.xlsx-Excel_Table_S3-Unnamed_6
Genes (1450): ABCA4, ABCC4, ABCD2, ABCG1, ACBD3, ACOX2, ACP3, ACSM3, ACTA2, ACTB, ACTG1, ACTL10, ACTR5, ADAM12, ADAMTS15, ADAMTSL3, ADCK1, ADGRB2, ADGRL3, ADH1C, ADH6, ADI1, ADISSP, ADM, ADPRH, ADSS1, ADTRP, AFG2A, AGBL4, AGMAT, AGT, AIM2, AJM1, AKAP12, AKAP17A, ALDH6A1, ALDOA, ALDOC, ALG1, ALKBH8, AMIGO1, AMTN, ANGPT1, ANGPTL4, ANK1, ANKH, ANKK1, ANKRD28, ANKRD31, ANKRD33B, ANKRD37, ANKRD53, ANXA2R, ANXA3, AP5M1, APBA1, APC, APELA, APOBEC4, AQP4, AQP5, AREG, ARF4, ARFGAP1, ARG2, ARHGAP26, ARHGAP28, ARHGAP30, ARHGAP31, ARHGDIB, ARHGEF10, ARID3A, ARID3B, ARL5B, ARMC5, ARMC6, ARRB1, ARRDC2, ARSG, ARTN, ASAH2B, ASCL2, ASCL3, ATAD3C, ATF3, ATF5, ATP10A, ATP10B, ATP13A5, ATP8A1, ATPSCKMT, AURKC, AVIL, AVPI1, AXIN2, B3GALNT1, B3GALT6, B3GALT9, B9D2, BAALC, BAZ2A, BBOF1, BBOX1, BBS12, BCDIN3D, BCL11A, BCL11B, BDNF, BEND3, BHLHA15, BHLHE40, BICC1, BMF, BMP3, BNC2, BNIP3L, BOP1, BPIFA2, BRCC3, BRI3, C10orf143, C10orf95, C13orf46, C14orf132, C16orf54, C17orf107, C1QTNF12, C1orf216, C1orf53, C1orf74, C2CD4A, C5AR2, C8orf48, CA12, CA8, CA9, CAB39L, CABLES1, CACNA2D1, CACNA2D4, CADPS2, CALB1, CALD1, CALML3, CAPN13, CARD6, CAVIN3, CBARP, CBLC, CBX4, CCDC112, CCDC142, CCDC169, CCDC178, CCDC18, CCDC184, CCDC200, CCDC3, CCDC81, CCDC85A, CCDC86, CCDC89, CCDC9, CCL2, CCL22, CCN1, CCNB1IP1, CCNE2, CCNG2, CCNL1, CCNY, CCSAP, CD177, CD226, CD300A, CD36, CD55, CD68, CD83, CDC25A, CDC7, CDCA7, CDH23, CDH6, CDHR1, CDIN1, CDK18, CDKL1, CDKN1B, CDKN1C, CDKN2D, CDR2, CDYL2, CEACAM1, CEACAM5, CEBPA, CELF2, CENPO, CEP15, CEP78, CFAP107, CFAP184, CFAP206, CFAP299, CFAP58, CFAP97D2, CFTR, CGB7, CH25H, CHAC2, CHAF1A, CHD2, CHD9NB, CHI3L2, CHP2, CHRNA7, CHST1, CHST10, CHST2, CHST4, CHST9, CHURC1-FNTB, CIITA, CIMIP5, CIP2A, CLCA2, CLDN22, CLDN3, CLDN4, CLDND1, CLEC1A, CLEC2B, CLIP3, CLK1, CLK3, CLMB, CMSS1, CNN3, CNTD1, CNTF, CNTN1, CNTN5, CNTNAP2, CNTNAP3, COA7, COL24A1, COL5A2, COLQ, COPS2, COQ2, COQ8A, CORO2B, CPA4, CPPED1, CPSF3, CRABP2, CRACD, CRCT1, CREBRF, CREG2, CRISPLD1, CRKL, CROT, CRPPA, CRTC1, CRYBG2, CRYM, CSF1, CSNK2A3, CSRNP1, CSRNP3, CTPS1, CTSC, CXCL14, CXCL8, CYGB, CYP1A1, CYP1B1, CYP26B1, CYP2A13, CYP2B6, CYP2F1, CYP2J2, CYP4X1, CYP7B1, CYSLTR1, DACH1, DACT2, DAPK2, DAPK3, DAPL1, DBP, DCAF4, DCAKD, DCBLD2, DCDC1, DCP2, DCUN1D3, DDIT3, DDIT4, DDIT4L, DDX10, DEPDC7, DEPTOR, DERL3, DGCR8, DHDH, DHFR, DHFR2, DHODH, DHRS3, DHX37, DIS3L, DISC1, DKK4, DLG4, DLK2, DMBX1, DNAAF10, DNAAF19, DNAAF2, DNAAF8, DNAJA1, DNAJB9, DNAJC11, DNAJC25, DNAJC30, DOC2B, DOCK3, DOK3, DOLK, DPYSL2, DRC2, DRC5, DSCC1, DSEL, DTD2, DUOXA2, DUS4L-BCAP29, DUSP1, DUSP5, DUSP8, DYDC1, DYNLT4, ECM1, EDN2, EEF1A2, EEF2KMT, EEIG2, EFNA1, EFNA3, EGFL6, EGLN3, EHD2, EIF2A, EIF4EBP1, ELAC1, ELN, ELOVL4, ELOVL7, ELP6, EME1, EMILIN2, EML5, EMP1, ENC1, ENO2, ENOX1, ENTPD8, EPHA4, EPPIN, EPPIN-WFDC6, ERCC6L, ERG, ERMN, ERN1, ERO1A, ERP27, ERRFI1, ETNK2, ETS2, EVA1A, EXO5, EXOG, EYS, F5, FA2H, FAAP24, FAIM, FAIM2, FAM107A, FAM111B, FAM114A1, FAM131C, FAM13C, FAM162A, FAM167B, FAM171B, FAM181A, FAM186B, FAM193B, FAM209B, FAM20A, FAM220A, FAM221B, FAM229A, FAM53A, FANCB, FANCM, FASTKD1, FAT4, FBXL16, FBXO10, FBXO5, FBXO9, FEM1C, FGD3, FGF1, FGF17, FGF9, FGFR1, FGR, FHOD3, FIBIN, FIGNL1, FILIP1L, FIRRM, FJX1, FKRP, FLRT2, FLT1, FMN1, FMO1, FNDC10, FNDC4, FOS, FOSB, FOXI1, FOXI3, FOXJ3, FOXO3, FOXRED2, FRAT1, FRMD4A, FRZB, FSIP1, FSTL3, FSTL4, FTL, FUT2, FUT4, FXN, FXYD6, FZD2, G0S2, GAB2, GAD1, GADD45A, GADD45B, GALNT3, GALNT4, GAN, GARIN5A, GAS1, GAS7, GASK1B, GCAT, GCKR, GCOM1, GDF15, GEMIN5, GEN1, GET1-SH3BGR, GFPT1, GHR, GINS1, GINS3, GINS4, GJB1, GJB7, GJC2, GLMN, GLRX2, GLT8D2, GLYATL2, GMNC, GNPNAT1, GNRH1, GOLGA2, GOLGA6L10, GOLT1B, GP6, GPAT3, GPCPD1, GPER1, GPR135, GPR173, GPR39, GPRASP3, GPRIN1, GPSM1, GPT, GPX2, GRAMD1A, GRAP, GRB10, GRB7, GRHL3, GRK4, GTF2IRD1, GTF3C6, GTPBP2, GUCA1B, GUCY1A1, H1-0, H2BC18, H2BC6, H3C6, H4C14, H4C8, HAS3, HCAR3, HCFC1R1, HEATR3, HECA, HECW2, HELLS, HEMK2, HENMT1, HEPACAM2, HEPHL1, HERC3, HERC6, HERPUD1, HES4, HEYL, HGH1, HHATL, HILPDA, HK2, HKDC1, HLA-G, HLF, HMCN1, HMGB2, HMOX1, HNF1B, HNRNPC, HOGA1, HPF1, HPGD, HSD11B1, HSD17B10, HSD17B3, HSPA13, HSPA1A, HSPA1B, HSPA5, HSPA8, HUNK, HYAL3, HYLS1, ICAM5, ID3, ID4, IER3, IFFO1, IFIT3, IFRD1, IFT70A, IFT70B, IGFBP3, IGFBPL1, IGFL1, IKBKE, IL19, IL1A, IL1B, IL1R2, IL1RN, IL24, IL33, IL36G, IL36RN, ING3, INHA, INKA1, INSIG1, IQCC, IRAG2, IRS2, ITGA4, ITGAL, ITGB3, ITPRIP, ITPRIPL1, IZUMO4, JMJD6, JMJD7-PLA2G4B, JPH2, JPH3, JUN, JUND, KBTBD8, KCMF1, KCNAB2, KCNB1, KCNC3, KCNE1, KCNE3, KCNIP2, KCNJ15, KCNJ16, KCNJ2, KCNJ5, KCNK15, KCNK5, KCNMA1, KCNMB3, KCNRG, KCTD16, KDELR3, KDM3A, KDM7A, KDM8, KHK, KIAA0513, KIF20A, KIRREL3, KISS1, KISS1R, KITLG, KLF15, KLF6, KLF7, KLHDC7A, KLHL24, KLHL28, KLHL41, KLK10, KLK12, KLK13, KLK5, KLLN, KLRD1, KMO, KRT16, KRT17, KRT86, KYAT1, LAMB3, LANCL2, LATS2, LBHD1, LCMT2, LDHA, LEF1, LEMD1, LEPR, LFNG, LGI1, LGR5, LGR6, LIAT1, LIMD2, LIN7B, LIPJ, LIPT2, LMAN1, LMNB1, LMO2, LMOD1, LONRF1, LOXL1, LPCAT1, LRIG3, LRP12, LRP3, LRP4, LRRC17, LRRC26, LRRC74BNL, LRRC8A, LRRIQ4, LRRN1, LRRN3, LRTOMT, LTO1, LTV1, LYPD1, LYRM2, LYSMD4, MAFF, MAFG, MAGI2, MAK16, MANEAL, MANSC1, MAP10, MAP2K6, MAP3K9, MAPK12, MAPK3, MAPK8IP3, MARCHF3, MARS2, MAT2A, MBLAC1, MCAM, MCAT, MCM3, MCOLN1, MCOLN3, MECOM, MEIG1, MEP1A, MESP1, METAP1D, METTL1, MFAP3L, MFAP4, MFSD6L, MGAM, MICA, MIMS1, MINDY2, MISO1, MITF, MKKS, MKNK2, MKRN1, MMACHC, MMP12, MMP13, MMP24, MMP7, MNT, MON1A, MPP3, MPPED2, MPV17L, MRAP2, MRAS, MREG, MRM1, MROH9, MRPL16, MRPS11, MRTFB, MRTO4, MSANTD3-TMEFF1, MSANTD4, MT1E, MT1F, MT1G, MT1H, MT1M, MT1X, MT2A, MTARC1, MTBP, MTERF3, MTG1, MTMR11, MTMR7, MTNR1A, MUC12, MUC13, MUC5B, MVB12B, MXD1, MXI1, MXRA5, MYADM, MYCT1, MYEOV, MYLK, MYLK3, MYZAP, N4BP2L1, N4BP3, NAA80, NAALADL2, NAB2, NACAD, NAGPA, NALF2, NANOS1, NBPF3, NCAM1, NCAPH, NCBP2L, NCKAP5, NCOA5, NDEL1, NDN, NDP, NDRG1, NDRG4, NDUFAF4, NECAB1, NECTIN4, NEK8, NETO2, NEU4, NEURL1B, NEURL3, NFAM1, NFATC2, NFIL3, NFKBIL1, NGB, NHLRC1, NICN1, NIPAL4, NKX3-1, NLGN4Y, NME1, NOD2, NOL11, NOL12, NOL9, NOP16, NOP2, NOS2, NOTUM, NOX1, NOX4, NPC1, NPIPA5, NPIPB8, NPR3, NR1D1, NR4A1, NRCAM, NREP, NRP1, NRTN, NRXN1, NUDT11, NUDT4B, NUDT6, NUFIP1, NUP35, NUP58, NUPR1, NUTM2B, NUTM2D, NUTM2E, NXPH4, NYAP1, ODAD3, ODAM, OLFML3, OMD, OMG, OR52N4, OSER1, OSGIN2, OVOL1, P2RY11, P4HA1, PADI1, PAG1, PAK1IP1, PALM2AKAP2, PANX2, PAPLN, PARP9, PARPBP, PAX7, PBX1, PC, PCDH19, PCDH7, PCDH9, PCDHB1, PCDHB16, PCMTD2, PCOLCE2, PCSK9, PDE11A, PDE1A, PDE4C, PDE7B, PDE8B, PDGFB, PDGFD, PDK1, PDSS1, PER1, PER3, PEX11G, PFAS, PFKFB4, PGBD2, PGF, PGM3, PHACTR3, PHETA1, PHF1, PHF3, PHLDB2, PHYHIP, PIGA, PIGL, PIGM, PIGW, PIK3R1, PIK3R3, PIM1, PIM3, PINX1, PIP, PIP5K1A, PIPOX, PJA2, PKD2, PKMYT1, PLA2G10, PLA2G3, PLA2G4B, PLA2G4F, PLAG1, PLAT, PLAU, PLAUR, PLEKHD1, PLEKHG7, PLEKHH2, PLEKHM1, PLEKHO1, PLEKHS1, PLPP6, PLXDC2, PLXNA2, PNISR, PNLDC1, PODXL2, POFUT4, POGLUT1, POLA1, POLQ, POLR1A, POLR1F, POLR1G, POLR3B, POLR3H, POP1, POP5, PORCN, PPAN, PPARG, PPARGC1B, PPFIA4, PPIL1, PPL, PPP1R10, PPP1R15A, PPP1R15B, PPP1R16B, PPP1R18, PPP1R2B, PPP1R3C, PPTC7, PRDM1, PRDM11, PRELID2, PRICKLE1, PRKACB, PRKAR1B, PRKAR2B, PRKG1, PRMT6, PROSER2, PRR18, PRR36, PRRT2, PRSS22, PRSS3, PRSS8, PSAT1, PSMG1, PSORS1C1, PSTK, PTCH2, PTGER2, PTGFR, PTGS2, PTHLH, PTPRG, PTPRR, PTPRZ1, PUS1, PUS7, PVR, PYGO1, QDPR, QPCTL, QRICH2, QTRT2, R3HDM1, RAB11FIP5, RAB19, RAB33B, RAB37, RAB3A, RAB3B, RAB7B, RAB8B, RAD51D, RAET1G, RANBP17, RAP1GAP, RAPSN, RASA2, RASL11A, RASSF1, RASSF10, RASSF4, RASSF7, RASSF9, RBAK-RBAKDN, RBM15, RBM44, RBM45, RCBTB2, REEP1, REM2, RERG, RGL3, RGS4, RHBDF1, RIBC2, RIGI, RIMS1, RIMS2, RIOK3, RIOX1, RMDN2, RNASE4, RNASE7, RND3, RNF125, RNF169, RNF17, RNF222, RNF224, RNF228, RNF38, RNF39, RNLS, RNMT, RORA, RPP25, RPP40, RPS6KL1, RRAGD, RRP15, RRS1, RSPH4A, RSRP1, RTN4IP1, RTN4RL1, S100P, S1PR4, SAC3D1, SACS, SALL2, SAMD15, SAMD4A, SAMD9, SAMD9L, SATB2, SAXO2, SAXO3, SAYSD1, SBSN, SCARF2, SCML1, SCN2B, SCN9A, SCNN1G, SCYL3, SDC3, SDCBP2, SDR16C5, SDSL, SEC23A, SEC24A, SEC24D, SEC61G, SELL, SELP, SEMA3A, SEMA3B, SEMA3D, SEMA4G, SEMA7A, SERINC1, SERPINA5, SERTAD4, SESN2, SESN3, SETD5, SETMAR, SFPQ, SFXN5, SGK1, SH2B2, SH2D3A, SH2D5, SH3BP1, SH3BP2, SH3GL1, SH3RF3, SH3TC1, SHISA2, SHISA9, SHOC1, SIAH2, SIAH3, SIK1, SIRPB2, SIX2, SKA3, SKIDA1, SLAMF9, SLC15A2, SLC16A1, SLC16A14, SLC16A3, SLC16A9, SLC17A9, SLC1A3, SLC25A12, SLC25A13, SLC25A25, SLC26A2, SLC26A4, SLC26A6, SLC27A2, SLC28A1, SLC2A1, SLC2A3, SLC2A4, SLC2A8, SLC2A9, SLC35B4, SLC38A4, SLC38A7, SLC3A2, SLC43A2, SLC46A3, SLC5A2, SLC5A6, SLC68A1, SLC6A8, SLC7A5, SLC9A2, SLC9A4, SLC9B1, SLCO4A1, SLCO4C1, SLFN11, SLITRK6, SMAD6, SMCO2, SMIM10L1, SMIM10L2B, SMIM35, SMN2, SMO, SNAI2, SNCA, SNURF, SNX33, SOBP, SORD, SOSTDC1, SOWAHA, SOX2, SOX21, SPAG5, SPATA33, SPDL1, SPHK2, SPINK1, SPIRE1, SPMIP4, SPNS2, SPOCK2, SPRR1A, SPRR1B, SPRY3, SPTLC3, SRM, SRRM1, SRSF1, SRSF4, ST3GAL4, ST8SIA1, STAC2, STAMBPL1, STARD4, STATH, STBD1, STC2, STEAP3, STIMATE, STK24, STX1A, STXBP6, SUGCT, SULT1B1, SULT1E1, SV2C, SYBU, SYNC, SYNPO2, SYT11, SYT16, TACR1, TAF1D, TAF6L, TAF9B, TANC2, TANGO6, TAS2R5, TBC1D26, TBC1D3B, TBX19, TBXAS1, TCF24, TCF4, TCP10L, TCP11L2, TCTA, TEDC2, TENT5B, TESC, TESK2, TFCP2L1, TFF1, TFRC, TGDS, TGFBI, TGM1, TGM5, THEMIS2, THOC1, THSD7A, TIGAR, TIGD4, TIMM10, TIMM23B, TIMP3, TIMP4, TINAGL1, TIPARP, TLCD5, TLL1, TLR1, TLR4, TMCO5A, TMED7-TICAM2, TMEM140, TMEM150C, TMEM177, TMEM201, TMEM212, TMEM213, TMEM220, TMEM225B, TMEM237, TMEM263, TMEM265, TMEM38B, TMEM39A, TMEM70, TMEM81, TMEM91, TMIE, TMOD4, TMSB4Y, TNFRSF11B, TNFRSF12A, TNFSF10, TNFSF9, TNIP3, TNNI2, TOE1, TONSL, TOR3A, TOX3, TP53AIP1, TP53I3, TREM2, TRERF1, TRHDE, TRIB3, TRIM16, TRIM61, TRIM62, TRIP10, TRMT6, TRMT61B, TSACC, TSC22D2, TSC22D3, TSEN15, TSEN2, TSLP, TSPAN11, TSPAN12, TSPAN8, TSPYL5, TTC27, TTPAL, TUBA1A, TUBAL3, TUBB4B, TUFT1, TUSC1, TVP23B, TWNK, TYMS, UAP1L1, UBASH3B, UBC, UBIAD1, UBXN10, UCK2, UCP3, UFSP1, UGT2A2, UHRF1, ULK1, UNC5CL, UPP1, URB2, USP51, UTP20, VANGL1, VASN, VAT1, VAV3, VEGFA, VEGFD, VEPH1, VMAC, VPS37D, VPS50, VSIG10L2, VTCN1, WASF2, WDR35, WDR4, WDR45B, WDR77, WDR86, WEE1, WFDC5, WNT10A, WNT5B, WRN, WSB1, XKRX, XRCC2, YIPF2, YOD1, YY2, ZBED3, ZBED5, ZBED6, ZBED8, ZBTB41, ZBTB43, ZBTB5, ZC3H4, ZC3HC1, ZDHHC14, ZFHX2, ZFP3, ZFP36, ZFP36L1, ZFP37, ZFP41, ZFP69B, ZFY, ZKSCAN2, ZNF112, ZNF135, ZNF180, ZNF225, ZNF233, ZNF235, ZNF25, ZNF268, ZNF280B, ZNF283, ZNF30, ZNF331, ZNF33B, ZNF35, ZNF37A, ZNF385A, ZNF395, ZNF425, ZNF460, ZNF470, ZNF471, ZNF483, ZNF485, ZNF488, ZNF491, ZNF512B, ZNF517, ZNF552, ZNF581, ZNF582, ZNF594, ZNF605, ZNF618, ZNF620, ZNF638, ZNF648, ZNF66, ZNF689, ZNF718, ZNF750, ZNF75A, ZNF780B, ZNF782, ZNF786, ZNF789, ZNF793, ZNF81, ZNF841, ZNF860, ZNF892, ZNRF3, ZRANB3, ZSCAN1, ZSCAN31, ZSCAN4, ZSCAN5A, ZSWIM5, ZWILCH, ZWINT
